Source: Rummagene, which extracts columns of genes from supplementary tables. Genes are given as human symbols even where the study used another organism, and not in the table's order.

Genes (130): ACE2, ACKR1, ACOD1, ADAM19, ADAMTS3, ADAMTSL2, ADGRG3, ADORA2A, ANLN, AOAH, APLN, APOA1, APOD, ART3, ATXN2L, B2M, BATF2, BATF3, BNIP5, C2, C3, CASP1, CCL19, CCL22, CCL5, CCN6, CCR7, CDHR4, CIP2A, CNP, COL22A1, COXFA4L3, CPNE4, CREB3L3, CSF3R, CTRL, CXCL10, CXCL11, CXCL12, CXCL9, DDX60, DERL3, DHX58, DIO2, DOC2B, DUSP2, ELAPOR1, ETV7, EXTL2, FABP5, FAP, FMO2, GBP2, GPIHBP1, GPR34, GPR82, HOXD8, HS3ST1, HSD3B7, ICAM1, IDO1, IDO2, IFI6, IFIT2, IGSF10, IL21R, IL34, IRF7, ISG15, ISG20, KCNJ2, KCNMA1, KIF11, LGALS3BP, LIMCH1, MKRN3, MSR1, MX2, NEURL3, NOTCH4, OASL, P2RX1, PAWR, PDE2A, PDGFRL, PDK3, PENK, PIGR, PLA2G2D, PLXDC2, PPP1R16B, PREX2, PRRT4, PSMB8, PSMB9, PTGES, RAP1GAP, RAPGEF5, RASGRF2, RHBG, RHCG, RSAD2, RXFP1, SCIN, SELL, SEMA3G, SERPING1, SFRP2, SH2D7, SLC16A14, SNCAIP, SOD2, SOX18, SPOCK2, TAP1, THEM6, TMEM132E, TMEM254, TMOD3, TNN, TREM2, TTK, UBD, UBE2L6, UPB1, VEGFD, VWF, WARS1, XDH, ZCWPW1
Column: 41598_2022_7986_MOESM3_ESM.xls-LPS_vs_CTR-Gene_symbol_ENSEMBL_ID
Caption: (CC) (Fig. 4). Detailed results of DEG and GO analyses are presented in Tables **S3**  Supplementary Information 3

Genes (173): ABCC10, ACTR2, ADAR, AKAP17A, AMOTL2, AMPD3, ANKS3, APLNR, ARHGEF11, ARRDC4, BTBD7, CACNA1D, CCDC6, CCL3L1, CCL8, CCN1, CCNL1, CCNL2, CD44, CEMIP2, CHD7, CHST11, CORO6, CREBZF, CROCC2, CSF1, CSF2, CSF3, CXCL2, CXCL8, CYP1A1, CYP26B1, DAPK1, DDX17, DDX20, DDX6, DLG4, DNAJC16, DOCK8, DUSP16, DYRK1A, E4F1, EDN1, EGR1, EPHA2, EPM2AIP1, ETV7, FAM76A, FCRL3, FIBCD1, FNBP4, FNIP2, FOSL2, FRRS1L, GADD45G, GDAP1, GHSR, GIGYF1, GSAP, HNRNPH1, HNRNPL, HOXB6, IDO1, IFFO2, IGF1, IGFBP5, IL1A, IL6, INTS6L, JDP2, KCNE4, KCNJ14, KDM7A, KLHL18, KLHL21, LEF1, LRRC8D, LUC7L, MAML2, MAP3K14, MAST4, MEOX1, MFNG, MMP11, MORF4L1, MSI2, MSL2, MT-ND4L, MT-ND6, MYH3, MYH7B, NAPB, NEMP2, NFKBIA, NFKBID, NFKBIZ, NHLH1, NRP1, NT5DC3, OLFM4, OLFML2B, OTUD4, OXSR1, PACC1, PDGFA, PENK, PIM1, PMAIP1, PNN, POMT2, PPP1R12B, PPP4R3A, PRKDC, PSPC1, RAP2B, RAPGEF2, RBBP5, RGS16, RGS2, RIMKLB, RINL, RND1, RSAD2, RSRP1, RYR2, SCO1, SDR16C5, SERPINE1, SERPINI2, SH2D7, SH3RF1, SLC16A6, SLC20A1, SLC25A41, SLC9A5, SMIM14, SNRNP48, SPINK6, SPTBN1, SRSF5, STMND1, SUSD6, SVIL, TANC1, TAPT1, TCAIM, TCF7L2, TCIM, TET2, TFAP4, TGIF2, TIPE1, TM4SF18, TMEM254, TNFAIP3, TOR1AIP1, TP53INP1, TRIM56, TRIM8, TTLL10, TXNDC5, UBN2, UGCG, USP20, XYLT1, ZC3H12A, ZNF217, ZNF236, ZNF263, ZNF268, ZNF317, ZNF628, ZNF658
Column: 41598_2022_7986_MOESM3_ESM.xls-PGJ2_vs_LPS-Gene_symbol_ENSEMBL_ID
Caption: (CC) (Fig. 4). Detailed results of DEG and GO analyses are presented in Tables **S3**  Supplementary Information 3

Genes (503): A2M, ABCC10, ABCC9, ABI3BP, ACIN1, ACOT7, ACSL1, ACTB, ADAM10, ADAM22, ADAM33, ADAMTS10, ADAMTS15, ADAMTS18, ADAMTS19, ADAR, ADGRD1, ADGRL1, AFF1, AGR2, AHCY, AKAP17A, ALAS2, ALKBH5, ALS2, AMBP, AMFR, AMHR2, AMOTL2, ANKRD11, ANKS3, AP5S1, APAF1, ARGLU1, ARHGAP15, ARHGEF11, ARID1B, ARMCX4, ARRDC4, ASB1, ASB16, ASTN1, ATP2A1, ATXN7L2, B3GNT4, BACH1, BCO1, BEST3, BIRC6, BMP2, BOC, BRD1, BTBD7, C5AR1, CACNA1B, CACNA1D, CALU, CAPG, CASZ1, CATSPERQ, CCDC154, CCDC167, CCDC81, CCDC9B, CCL3L1, CCNG1, CCNL1, CCNL2, CD37, CD44, CDK1, CDSN, CEMIP, CEMIP2, CENPU, CEP120, CEP170, CERT1, CHD7, CHST11, CHSY1, CLCN4, CLDN6, CLK1, CLK4, COL12A1, COL17A1, COL27A1, COL6A3, COMP, CORO6, CRAMP1, CREB5, CREBBP, CREBZF, CROCC2, CSF1, CSF2, CTR9, CTTNBP2, CXCL2, CYP1A1, CYP26B1, DAAM1, DAPK1, DDX17, DDX6, DEK, DGKH, DHRS9, DIDO1, DIP2A, DLG4, DLGAP3, DLL1, DNAJC16, DNMT3A, DOC2B, DOCK8, DPYSL2, DRC4, DST, DUSP16, DUSP2, DYRK1A, E2F1, E2F3, E4F1, EAF2, EDN1, EEF1B2, EFNA1, EGFL7, EGR1, EGR2, EIF3E, EPG5, EPHA2, EPM2AIP1, ETV1, EYA3, FAM76A, FBP1, FIBCD1, FNBP4, FNDC3A, FNIP2, FOSL2, FOXF1, FOXS1, FRMPD3, FRRS1L, FURIN, GADD45B, GADD45G, GDAP1, GFOD1, GHSR, GIGYF1, GJC1, GLYR1, GNA15, GPA33, GPR160, GPR34, GSAP, HAL, HBB, HBM, HEYL, HIF3A, HMCN2, HNRNPA0, HNRNPH1, HNRNPH3, HNRNPL, HNRNPU, HOXA5, HOXD4, HRH2, HYCC1, IDO1, IFFO2, IGFBP5, IGSF10, IL25, IL6, IL6R, INSR, INTS6L, JARID2, JDP2, KANSL1, KAT6B, KCNE4, KCNJ14, KCNK9, KCNMB4, KCTD7, KDM7A, KLF6, KLF9, KLHL3, KRABD3, KRT7, LARP1, LDB1, LDLRAD3, LEF1, LIPH, LRIG2, LRIT3, LRRC71, LRRC8D, LTF, LUC7L, LY96, MACF1, MACROD1, MAGEL2, MAL, MAML2, MAP3K1, MAP3K14, MAST4, MCFD2, MDC1, MEAK7, MEGF8, MEOX1, MFNG, MIX23, MKRN2OS, MLKL, MLLT11, MLXIPL, MMGT1, MMP11, MN1, MORF4L1, MORN1, MRPL12, MSI1, MSI2, MSL2, MT-ND6, MTSS1, MTSS2, MXD1, MYBPC2, MYH11, MYH3, MYH7B, MYOCD, MYSM1, NAA16, NAPB, NDRG4, NEK5, NEMP2, NFAM1, NFKBID, NFKBIZ, NFYA, NGF, NHS, NKAIN1, NKTR, NLN, NOS2, NOTCH1, NR4A1, NRP1, NT5C1A, NT5DC1, NT5DC3, NTPCR, OLFM4, OLFML2B, ORC1, OTUD1, OTUD3, OTUD4, OXSR1, P2RY2, PACC1, PANK4, PAPLN, PCF11, PCNX3, PDGFA, PEG3, PER2, PFDN4, PHF21B, PHLPP1, PIGF, PIK3R1, PIM1, PIWIL2, PIWIL4, PKD1, PKMYT1, PKP1, PLCG1, PLIN4, PMAIP1, PMEPA1, PNN, PNPLA3, POLR2H, POMT2, POU2AF3, PPM1K, PPP1R12B, PPP2R5D, PPP4R3A, PRDM16, PRDM2, PRNP, PRPF39, PRRC2C, PSCA, PSD, PSD2, PSPC1, PTBP2, PTCH2, PTPN14, PTPRS, PTX4, RAB14, RALB, RANBP6, RAP2B, RAPGEF2, RASL11A, RASL11B, RASSF2, RBM25, RBM45, RBM47, RCVRN, RGS16, RGS2, RHCG, RHOBTB1, RHOF, RIMKLB, RINL, RND1, RNF152, ROBO1, RPL10, RPL34, RPL35, RPS2, RPS3A, RPS9, RSAD2, RSRP1, RYR2, SACK1C, SACS, SAMD4A, SCEL, SCN8A, SDR42E2, SDR9C7, SEMA3E, SEMA4C, SEMA6D, SENP1, SERPINE1, SERPINI2, SESN3, SETD5, SFMBT2, SFR1, SFTA2, SH2D7, SH3PXD2A, SH3RF1, SHD, SHF, SKAP1, SKOR1, SLC10A6, SLC16A6, SLC18A1, SLC20A1, SLC22A3, SLC25A36, SLC25A41, SLC2A6, SLC30A9, SLC35D4, SLC4A3, SLC6A14, SLC9A5, SLC9A8, SLFNL1, SMAD7, SMG7, SNAI2, SNED1, SNRNP48, SOX11, SP1, SPINK6, SPNS3, SRCIN1, SRRM1, SRSF5, SSH1, ST8SIA5, STK35, SUGP2, SUSD6, SVIL, SYNGAP1, SZT2, TANC1, TBX3, TCF19, TCF7L2, TCIM, TDRD5, TEDC1, TET1, TET2, TFAP2A, TFAP4, TGIF2, THPO, THRAP3, TIPE1, TIPE2, TK1, TLNRD1, TMEM184B, TMEM26, TMPRSS11D, TNF, TNFAIP3, TOR1AIP1, TP53I3, TP53INP1, TRIM33, TRIM56, TRIM8, TRIT1, TSC22D2, TTLL10, TTLL8, TTYH1, TXNDC5, UBN2, UBTF, UGCG, UMOD, UPK1B, UPP1, USP20, USP31, USP40, UVSSA, VANGL2, VEGFA, VEZF1, VNN1, VSIG4, VSTM5, WASF2, WNT5A, WNT7B, XYLT1, YBX1, YPEL2, ZBED8, ZBTB16, ZBTB18, ZC3H12A, ZC3H4, ZCCHC14, ZKSCAN8, ZNF106, ZNF202, ZNF217, ZNF227, ZNF236, ZNF268, ZNF276, ZNF277, ZNF304, ZNF317, ZNF326, ZNF333, ZNF397, ZNF423, ZNF532, ZNF827, ZNF862
Column: 41598_2022_7986_MOESM3_ESM.xls-PIO_vs_LPS-Gene_symbol_ENSEMBL_ID
Caption: (CC) (Fig. 4). Detailed results of DEG and GO analyses are presented in Tables **S3**  Supplementary Information 3

Genes (464): ABCC10, ACIN1, ACKR5, ADAM10, ADAM33, ADAR, AFF1, AGO2, AKAP17A, ALAS2, ALS2, AMOTL2, ANKS3, AOX1, AP5S1, APAF1, ARAP2, AREG, ARGLU1, ARHGEF11, ARMCX4, ASAP2, ATG9B, ATM, ATP2A1, ATXN7L2, BCO1, BIRC6, BOLA1, BTAF1, BTBD7, BTN2A2, CACNA1D, CACUL1, CAMSAP2, CATSPERG, CCDC107, CCDC154, CCDC191, CCDC6, CCDC60, CCL3L1, CCNA1, CCNG1, CCNL1, CCNL2, CCP110, CCR1, CD164L2, CD180, CD209, CD38, CD44, CDO1, CEMIP, CEMIP2, CEP120, CEP170, CEP55, CEP97, CFAP90, CHADL, CHD7, CHST11, CHSY1, CILP, CLK1, CLK4, CNOT6, COL12A1, CORO6, CPEB3, CRAMP1, CREBBP, CREBZF, CROCC2, CRYGS, CSF2, CTR9, CTSO, CTTNBP2NL, CXCL2, CXCL8, CYP1A1, DAAM1, DAPK1, DCDC2B, DCUN1D3, DDIAS, DDX11, DDX17, DDX6, DGKH, DIDO1, DIP2A, DLG4, DLGAP3, DLX6, DMXL1, DNAJC16, DNASE1, DOCK8, DPF1, DPP9, DPYSL2, DRC4, DUSP9, E4F1, EBF3, EDN1, EEF1B2, EGR1, EGR2, EML5, ENHO, EPHA2, EPM2AIP1, ERCC6, ETV1, FAM174B, FAM216B, FAM76A, FANCA, FBXL3, FGF13, FHIP2A, FMR1, FNBP4, FNDC3A, FNIP2, FOSL2, FOXA2, FOXJ1, FOXN3, FRRS1L, FURIN, GADD45G, GDAP1, GFOD1, GHSR, GID4, GIGYF1, GIPR, GJB4, GLB1L2, GM2A, GOLPH3L, GPC2, GRHL1, GUCY2D, GXYLT1, HBB, HBM, HECTD4, HELZ, HES4, HIC2, HNRNPA1, HNRNPA2B1, HNRNPH1, HNRNPH3, HNRNPL, HNRNPU, HOXB6, HOXD4, HRH4, HYCC1, IFFO2, IFT27, IGF1, IGFBP5, IHH, IKZF2, IL6, INHBA, INSR, INTS6L, JDP2, KATNBL1, KCNIP2, KCNJ14, KCTD6, KCTD7, KDM7A, KIDINS220, KIF14, KLF6, KLHL13, KLHL3, KLHL32, KMT2C, KNTC1, KRABD3, LARP1, LDLRAD3, LEF1, LRIG2, LRIT3, LRP8, LRRC51, LRRC8D, LUC7L, LY96, LYVE1, MAGEL2, MAML2, MAP3K1, MAP3K14, MAP3K19, MAPKAPK5, MAST4, MAT1A, MATN4, MDC1, MDFI, MDM4, MED23, MEGF8, MEOX1, MGAT4C, MLKL, MLXIP, MLXIPL, MMP11, MORF4L1, MPP7, MSI2, MSL2, MT-CO1, MT-ND4L, MT-ND5, MT-ND6, MTSS1, MTSS2, MYADM, MYH3, MYH7B, MYSM1, NAA16, NAPB, NAV2, NAV3, NDRG4, NEK5, NEMP2, NFAM1, NFKBID, NFKBIZ, NFXL1, NFYA, NHLH1, NHLRC2, NHS, NKTR, NLN, NLRC5, NLRP6, NME5, NOTCH1, NR4A1, NRP1, NT5C1A, NUCLEOLIN, OGA, OLFM4, OTUD3, OTUD4, OXSR1, P2RY6, PACC1, PANK4, PCF11, PCSK1N, PCYOX1L, PDGFA, PDZK1, PEX1, PHEX, PHLPP1, PIERCE1, PIGA, PIK3R1, PIM1, PLA2G4F, PLCG1, PLIN4, PLK2, POLR1F, POU2AF3, PPM1K, PPP1R12B, PPP4R3A, PRDM2, PRKDC, PRPF39, PRRC2C, PSPC1, PTBP2, PTGIS, PTPN14, QSOX2, RANBP3L, RAP2B, RAPGEF2, RASSF2, RASSF7, RBBP5, RBM25, RBM45, RBM5, RCVRN, RGS16, RGS2, RIBC2, RIMKLB, RINL, ROPN1L, RPGRIP1, RPL10, RPL34, RPL35, RPS3A, RPS8, RPS9, RSPH4A, RSPH9, RSRP1, RTKN2, RUNX1T1, RUNX2, RYR2, SACK1C, SACS, SAFB, SAFB2, SAMD14, SAPCD2, SBNO1, SCML2, SCN8A, SDR9C7, SEC31B, SERPINE1, SERPINI2, SETD5, SF3B1, SFMBT2, SFTPA1, SH2D7, SH3PXD2A, SH3RF1, SHC3, SHD, SHROOM4, SKOR1, SLC16A6, SLC20A1, SLC22A23, SLC25A36, SLC25A37, SLC25A41, SLC30A9, SLC6A15, SLC7A4, SLC9A5, SMG7, SMIM1, SMIM14, SNAI2, SNED1, SNRNP48, SOD3, SOX13, SP1, SPACA6, SPEN, SPINK6, SPTBN1, SRRM1, SRRM2, SRRM4, SRSF5, STK35, STXBP3, SUGP2, SVIL, SYNJ1, TAF15, TAL1, TANC1, TCAIM, TCIM, TEDC1, TET2, TFAP2C, TFAP4, TFCP2L1, TGIF2, THPO, THRAP3, TIPE1, TMBIM6, TMEM106B, TMEM184B, TMEM254, TNFAIP3, TNKS, TOR1AIP1, TP53INP1, TREM2, TRIM46, TRIM56, TRIM8, TRIT1, TSPAN1, TSPAN11, TTLL10, TTYH1, TXNDC5, UBN2, UGCG, UHRF1, UPF3B, USP20, USP31, USP40, USP45, USP46, UVSSA, VANGL2, VEGFA, VEZF1, WNT5A, WRN, XPO1, XYLT1, YIPF5, YOD1, YPEL2, ZBED8, ZBTB18, ZBTB34, ZBTB7A, ZC3H4, ZC3H7A, ZC3HAV1, ZCCHC14, ZFC3H1, ZNF106, ZNF202, ZNF217, ZNF236, ZNF268, ZNF280C, ZNF304, ZNF317, ZNF326, ZNF333, ZNF397, ZNF473, ZNF484, ZNF502, ZNF532, ZNF862
Column: 41598_2022_7986_MOESM3_ESM.xls-T_vs_LPS-Gene_symbol_ENSEMBL_ID
Caption: (CC) (Fig. 4). Detailed results of DEG and GO analyses are presented in Tables **S3**  Supplementary Information 3

Genes (73): A4GALT, ACTN1, ADRM1, ALPK1, ANKRD29, ARFRP1, BAG5, BCAR1, BCAR3, BCL9, C2, CCT2, CERS4, CFL1, CFL2, CISD2, CLTA, CNDP1, DBNL, DENND2C, DUSP5, EIF4A1, ETFA, FAM149B1, FBXO42, FHL3, FLII, FSTL1, GAB2, GJA1, GJB1, GPR35, HDGF, HIF1A, HOXD8, HPN, ITGB3, KGD4, LIMK1, MAP2K2, MAPK8IP1, MCRS1, MGAT1, MGMT, MRPL27, MYO1F, NDUFS4, NPEPPS, PDP2, PEPD, PER2, PFKP, PIGT, PIGW, PLEKHF2, PNPLA7, POLR2D, PTGES, PTGS2, PTP4A3, R3HDM4, RGS3, SEC24B, SIX5, SLC38A10, SUMO2, TANGO2, TIMM44, TNIP1, TOX3, TST, UBE2V1, ZC3H12C
Column: 41598_2022_7986_MOESM6_ESM.xls-LPS_vs_CRT-gene_symbol_ENSEMBL_gene_ID
Caption: intron (RI) and 42—skipping exon (SE). Differential alternative splicing events are presented in Table **S6**  Supplementary Information 6

Genes (103): ACBD5, ACSF2, ALS2CL, AMPD3, API5, APMAP, ARHGAP22, ARHGAP32, ARNT, ASS1, ATP5PB, ATP8B4, AZI2, B2M, BAG4, BORCS5, BRD4, BSCL2, CCM2, CDCA7L, CDS2, CHD3, CLDND1, CRK, DAZAP1, DBNL, DECR2, DENND2C, EIF4A1, ELOA, EXOC2, EXOSC5, FRMD3, FSTL1, GCLM, GHDC, GJA1, GPATCH3, GREM1, HERC2, HIF1A, HMGCL, IFIT2, IPO8, LIMA1, LRRC8D, MACROD1, MAPKAPK5, MARK2, MARS2, MGAT1, MGAT3, MIX23, MSI1, MTFR1L, MYO1C, MYO1F, NARS1, NDUFS4, NEIL3, NPEPPS, OCRL, OSBPL9, PDCD5, PHETA2, PIGT, PIGW, PIH1D2, PIK3R1, PIP5K1C, POLR2D, PPP1R14D, PPP1R21, PPP2R5E, PRKAG1, PSMD12, PTGS2, RAB33B, RFC5, RYBP, SATB1, SEC24B, SEMA4F, SERPINE2, SLC20A1, SLC25A29, SNAP29, SNRNP70, SNX7, SUMO2, TATDN1, TMEM181, TSHZ1, TST, TTLL10, VEZF1, VMP1, WDR76, WSB1, XRCC1, ZFTRAF1, ZNF182, ZNF770
Column: 41598_2022_7986_MOESM6_ESM.xls-PGJ2_vs_LPS-gene_symbol_ENSEMBL_gene_ID
Caption: intron (RI) and 42—skipping exon (SE). Differential alternative splicing events are presented in Table **S6**  Supplementary Information 6

Genes (129): ACBD5, ACSF2, ADCK5, AKIRIN2, ALS2CL, APMAP, ARHGAP22, ASS1, ATG3, ATP5PB, AZI2, B2M, BCL9, BOK, BORCS5, BSCL2, BUB3, C6orf89, CCM2, CDCA7L, CDS2, CFAP144, CHD3, CINP, CLTA, CNDP1, CNOT7, CNOT8, COX7A2, CPD, CYBRD1, CYP26B1, DAZAP1, DBNL, DCUN1D4, DECR2, DENND2C, DENND6B, DNAJC16, DUSP5, EIF3L, ELOA, EMILIN1, EXOC2, FAM50A, FHL1, FSTL1, GHDC, GJA1, GPATCH3, GPR35, GREM1, HIF1A, HNRNPL, JMJD8, KIF5B, KLHL5, LAPTM4B, LIMK1, LRRC8D, LYPLA2, MAEA, MAL, MAPK8IP1, MCRIP2, MFSD1, MGAT1, MGAT3, MOV10, MRPL28, MSI1, MTFR1L, MYO1C, MYO1F, NAA50, NARS1, NOSIP, NPEPPS, NQO1, NXT2, OCRL, OSBPL10, PARP3, PARVA, PDCD5, PHAX, PHETA2, PIGW, PIK3R1, PNPLA7, POLR2D, PPP1R14D, PPP1R3B, PRDX2, PRKAG1, PSMD4, PTGS2, PTPN12, RAB40B, RNF38, RO60, RYBP, S100G, SAFB2, SATB1, SEC24B, SIX5, SLC20A1, SLC25A29, SLC9A8, SNRNP70, SNX6, SOD2, SPRED1, SRRM2, SYT11, TATDN1, TLE2, TMEM181, TSHZ1, TTLL10, TUBB6, UGT8, VEZF1, VMP1, WSB1, YDJC, YTHDF3, ZFTRAF1
Column: 41598_2022_7986_MOESM6_ESM.xls-PIO_vs_LPS-gene_symbol_ENSEMBL_gene_ID
Caption: intron (RI) and 42—skipping exon (SE). Differential alternative splicing events are presented in Table **S6**  Supplementary Information 6

Genes (122): ACBD5, ACSF2, ADCK5, ADGRF1, ALS2CL, AMPD3, ANKRD10, ARNT, ASCC3, ATG3, ATP5PB, ATP6V1C2, AZI2, B2M, B3GAT3, BAG4, BCL9, BOK, BORCS5, BRD4, BSCL2, BSDC1, CCT2, CD81, CDCA7L, CDS2, CEP95, CHD3, CLTA, CNDP1, CNOT8, COX7A2, CPEB1, CRK, CTTNBP2, CYBC1, CYP26B1, DAZAP1, DHDH, DIDO1, DYNC1LI2, ELOA, ERI3, EXOC2, FAM8A1, FLII, GCLM, GCNT3, GHDC, GJA1, GJB1, GPATCH3, GSTZ1, HSBP1L1, KGD4, LIMK1, LRRC8D, MAPKAPK5, MARS2, MCRS1, MED25, MGAT3, MIX23, MOSMO, MTFR1L, MYO1C, NAA50, NDOR1, NQO2, NR4A2, OCRL, OLFML2B, PACSIN2, PARP3, PER2, PFKFB3, PIK3R1, PLEKHA8, POLR2D, PPP1R14D, PPP1R21, PRDX2, PRKAG1, PTGIS, PTGS2, PTPN23, REX1BD, RFC5, RFX6, RNF38, RO60, RPS6KB2, RYBP, SAFB2, SATB1, SEC24B, SGPP2, SLC20A1, SLC25A29, SLC35D1, SLC4A4, SNAP29, SND1, SNRNP70, SNX20, SPRED1, SSPN, STX1B, TATDN1, TBL1XR1, THYN1, TMEM237, TSTD1, VAPB, VEZF1, VMP1, WDR73, WDR89, WSB1, ZFTRAF1, ZNF576, ZNF672
Column: 41598_2022_7986_MOESM6_ESM.xls-T_vs_LPS-gene_symbol_ENSEMBL_gene_ID
Caption: intron (RI) and 42—skipping exon (SE). Differential alternative splicing events are presented in Table **S6**  Supplementary Information 6

Paper: PMC8901773
